Paper: PMC4162553
Source: Rummagene, which extracts columns of genes from supplementary tables. Genes are given as human symbols even where the study used another organism, and not in the table's order.

Column: pone.0106748.s007.xls-A-F-HGNC_Gene_Symbol
Caption: and 443 between T/F, corresponding to a set of 194 and 352 genes, respectively (**Table S2**)  Excel file with the complete list of candidate biomarkers identified in the discovery phase. Sheet “T-F”: expression in tumor > expression in cancer-free mucosa; Sheet “A-F”: expression in adjacent normal mucosa > expression in cancer-free mucosa.(XLS)  Click here for additional data file
Genes (194): ABCA9 ACKR3 ADAMTS4 ADAMTSL3 ADGRL2 AHNAK2 AMIGO2 ATF3 ATP1A2 BAG2 BCHE C1QTNF7 C7 CADM3 CALB2 CAMTA1 CAP2 CASQ2 CCBE1 CCDC80 CCN5 CDKN1C CDO1 CFL2 CILP CLIP3 CLMP CNTN1 COL1A1 COL8A1 CREB5 DCLK1 DDR2 DNER DPT DPYSL3 DUSP1 EBF1 ECM2 EFHD1 EFS ELAVL4 EML1 FBN1 FERMT2 FGD5 FGF7 FGFR1 FHL1 FHL5 FIBIN FILIP1 FLT1 FMO2 FOSB FOXC1 FXYD6 GAL GALNT15 GAP43 GFRA1 GPM6A GPM6B GUCY1A1 HEY2 HLF HSPB8 IGFBP5 IGSF10 INHBB INMT IPO11 IRAG1 ISLR ITGA5 ITGA9 KCNE4 KCNJ8 KCNN3 KRT24 LDB3 LDOC1 LGI1 LIFR LIMS2 LMO3 LMOD1 LRCH2 MAP1B MAP2 MAP3K20 MAP4 MASP1 MEIS1 MEOX2 MFAP5 MGP MMRN1 MN1 MORN5 MSRB3 MTCL3 MUSTN1 MXRA7 MYH11 MYOC NAP1L3 NAP1L5 NAV3 NBEA NCS1 NDRG4 NEFL NLGN4X NPTX1 NR4A3 NRXN1 NSG2 NTM OGN OMD PALMD PAMR1 PCDH17 PCDH9 PCOLCE2 PDZRN4 PENK PHLDA1 PHOX2B PI16 PIRT PLXND1 PNMA8A POPDC1 PPP1R1A PRDM6 PRELP PTGIS PTGS2 RAB9B RASIP1 RASL12 RASSF8 RHOJ RNF150 S100B SAA1 SCRG1 SERPINA3 SFRP1 SFRP2 SGCD SHISA3 SLC12A4 SLIT3 SMPX SNAP25 SOX7 SPP1 STC1 SULF1 SYNPO2 SYT1 TACR2 TAGLN3 TCEAL2 TCEAL7 TENT5B THBS2 THBS4 THSD7A TLL1 TMEFF2 TMEM255A TMEM35A TMOD1 TNC TNS1 TPST1 TSHZ2 TSHZ3 TSPAN18 TTC7B TWIST2 UCHL1 UST VASN VCAN VCL VEGFC VEGFD WDR35 ZBTB16

Column: pone.0106748.s007.xls-T-F-HGNC_Gene_Symbol
Genes (343): ABCC2 ABCE1 ABI2 ACKR3 ACSL6 ACTL10 ADAM12 ADAMTS4 ADGRF5 AGT AHNAK2 AJUBA ALCAM ALKAL1 AMIGO2 AMOTL2 ANGPT2 ANLN ANTXR1 ANXA9 APCDD1 APLF AQP9 ART3 ASAP1 ASIC1 ASPHD1 BAG2 BGN BHLHE22 BMAL2 BMP7 BRCA2 C1orf216 C2CD4A C4orf46 CA9 CACNA1D CADPS CAMTA1 CBX2 CCL3 CDC25B CDH3 CDKN1C CEL CEMIP CENPP CEP72 CHI3L1 CHPF CIBAR1 CKAP2 CLCN4 CLDN1 CLDN2 COL10A1 COL11A1 COL12A1 COL1A1 COL5A1 COL8A1 COMP CPXM1 CREB5 CST1 CTHRC1 CTPS1 CXCL1 CXCL3 CXCL5 CYP2W1 CYP39A1 CYP4X1 DAPL1 DBN1 DDX55 DHX34 DIAPH3 DIO2 DKK2 DKK4 DMKN DNAH14 DNAH2 DPYSL3 DSC3 DUSP10 E2F6 EDAR EDNRA EGFL6 ELOVL5 ENAH EPHA2 EPHB1 EPHX4 EPOP EREG ESM1 ETV4 EVA1A F2RL2 FADS1 FAM89A FANCD2 FAP FBXL2 FBXO11 FBXO2 FCGR3B FERMT1 FIBIN FJX1 FLT1 FN1 FOSB FOSL1 FOXC1 FOXD1 FPR2 FUT1 FZD3 GAL GAS1 GDF15 GDPD5 GLA GNG4 GRAMD1A GRHL1 GRIN2D GRK3 GRP GUCY1A1 HAGHL HAUS5 HELLS HEYL HOMER1 HS6ST2 HTR1D HTRA3 ICAM1 IER5L IGF2BP3 IGFBP5 IL1A IL33 IL6 INHBA IRAK2 ISLR ITGA5 ITGBL1 KCNE4 KCNJ8 KIAA1549 KIF14 KIF3C KLF7 KLK10 KLK6 KLK8 KRT17 KRT23 KRT6B KRT7 LAMA5 LARGE2 LDLRAD3 LGR5 LMCD1 LRP8 LRRC34 LRRC49 LRRC8E LSM14B LY6G6D MACC1 MAP3K20 MAP3K7CL MAP4K4 MCM4 MCM8 MEX3A MKX MME MMP10 MMP3 MMP7 MORC4 MSI2 MSX1 MSX2 MYH10 MYOM3 NAA16 NAP1L1 NAV2 NCS1 NEBL NES NKD1 NKD2 NOD2 NOLC1 NOP2 NOTCH3 NOTCH4 NOTUM NOX4 NR0B2 NR4A3 NTM NUMBL ODAM OLFML2B OLR1 ONECUT2 OTUB2 PACSIN3 PCDH17 PCDHB10 PCDHB16 PCNX2 PDPN PDX1 PGAM5 PGF PHF14 PHKA1 PIPOX PJA1 PKMYT1 PLAGL2 PLAU PLK3 PLXND1 PPBP PPP2R2C PPP2R3B PRAF2 PRRX1 PSAT1 PTGS2 PTK7 PTPN13 PTPRG PUS7 RAB23 RAET1L RANBP17 REEP1 RGS16 RIPPLY3 RLIM RNF182 RNF183 RNF43 ROBO2 RPGRIP1L RRP1 RTEL1 RUMY1 S100A2 SAA1 SBSPON SCD SCLT1 SCRN1 SELE SEMA4F SERPINE2 SF3B3 SFRP2 SFRP4 SFTA2 SHANK3 SHISA2 SHROOM4 SIM2 SKA3 SLC16A4 SLC17A9 SLC25A32 SLC28A3 SLC35D3 SLC5A6 SLC6A14 SLC7A6 SLC9B2 SLCO1B3 SMOX SNTB1 SNX10 SPARC SPP1 SRPX2 STC1 STC2 STIL STMN3 STRA6 SULF1 SULT2B1 SYT1 TAF1A TCN1 TGIF2 TGM2 THBS2 TM9SF4 TMEM132A TMEM17 TMPRSS3 TNC TNFSF4 TP53RK TRIM29 TRPM2 TSHZ2 TWIST1 UBE3D URB1 URB2 VASH2 VASN VCAN VEGFA VEGFC WASF1 WDR4 WFS1 WNT11 WNT2 WNT3 XKRX XPO4 ZFP69B ZIC2 ZNF239 ZNF469
